Paper: PMC11414306
Source: Rummagene, which extracts columns of genes from supplementary tables. Genes are given as human symbols even where the study used another organism, and not in the table's order.

Column: 42523_2024_337_MOESM1_ESM.xlsx-S_Table_2-Unnamed_1
Genes (1551): A2M, AARSD1, AASS, ABAT, ABCA10, ABCA4, ABCC1, ABCC10, ABCC5, ABCC9, ABCD3, ABCG5, ABCG8, ABHD1, ABHD14B, ABHD17B, ABHD2, ABHD3, ABLIM2, ABR, ABRACL, ACAA2, ACBD6, ACE2, ACKR4, ACMSD, ACOD1, ACP3, ACSL1, ACSL4, ACSS1, ACTA1, ACTG1, ACTN2, ACTN3, ACTR2, ACTRT3, ACVR1, ACVR1B, ACVR1C, ACY1, ADAMTS12, ADAMTS6, ADAMTSL5, ADAP2, ADCY6, ADGRF5, ADGRG6, ADH4, ADNP, ADPRH, ADRB2, AEBP2, AFDN, AFM, AGL, AHCTF1, AIF1, AJUBA, AK1, AK3, AK4, AKAP12, AKAP7, AKAP8, AKAP8L, AKR1C4, AKT3, ALAS1, ALDH1A1, ALDH2, ALDOA, ALG9, ALPK3, AMACR, AMDHD1, AMER1, AMFR, AMPD1, ANAPC13, ANGPT1, ANKRD1, ANKRD10, ANKRD12, ANKRD23, ANKRD29, ANKRD46, ANKRD50, ANO6, ANPEP, ANTXR1, ANTXR2, ANXA1, ANXA2, ANXA3, ANXA9, AOX1, APAF1, APBA1, APBB1IP, APBB2, APLP1, APOA1, APOBEC2, APOL3, APOLD1, APP, AQP9, ARAP2, ARFIP2, ARG1, ARG2, ARGLU1, ARHGAP15, ARHGAP21, ARHGAP24, ARHGAP25, ARHGAP30, ARHGAP6, ARHGDIB, ARHGEF26, ARHGEF28, ARHGEF3, ARHGEF37, ARHGEF6, ARL4D, ARMCX3, ARSB, ART3, ASAP3, ASB11, ASB2, ASPA, ASPG, ATAT1, ATF5, ATG16L1, ATP10D, ATP11A, ATP1A2, ATP2A1, ATP2A2, ATP2B4, ATP5MC1, ATP6AP2, ATP6V0A1, ATP6V1B2, ATP6V1G1, ATXN7L1, AURKC, B3GLCT, B3GNT9, B4GALNT1, B4GALT1, BACE1, BAZ1B, BCL2L2, BCL6, BEX2, BHLHA15, BHMT, BIN1, BIN2, BLOC1S2, BLVRA, BMP2, BMPR2, BOLA3, BPTF, BRD10, BRD2, BRPF3, BTAF1, BTBD19, BTG1, BTK, C1QBP, C1QTNF7, C7, C8A, CA4, CABLES1, CACHD1, CACNA1H, CACNA1S, CACNA2D1, CACNB1, CACUL1, CAD, CALCRL, CAMK2N1, CAMK4, CAMLG, CAP2, CAPN3, CAPN6, CARD19, CASQ1, CATSPER2, CATSPERD, CATSPERG, CAV2, CAVIN1, CAVIN2, CBY1, CCAR1, CCDC112, CCDC120, CCDC152, CCDC17, CCDC198, CCDC30, CCDC34, CCDC69, CCDC80, CCDC9B, CCL19, CCL2, CCL21, CCN1, CCNG2, CCNL2, CCNY, CD163, CD19, CD1D, CD2, CD209, CD22, CD247, CD27, CD274, CD302, CD34, CD37, CD38, CD3E, CD3G, CD4, CD48, CD5, CD52, CD53, CD55, CD5L, CD68, CD72, CD79A, CD86, CD99, CDA, CDC123, CDC25A, CDC25B, CDC42BPA, CDC42BPG, CDC42EP3, CDCA7, CDH1, CDH11, CDH13, CDH17, CDH5, CDKN1A, CDKN1B, CDKN1C, CDR2, CDS2, CELF2, CENATAC, CENPT, CEP104, CERS5, CETN2, CFAP100, CFAP119, CFL2, CGNL1, CHCHD2, CHD3, CHD7, CHD8, CHDH, CHI3L2, CHIA, CHP1, CHPT1, CHRDL1, CHRNE, CIART, CIDEA, CIDEC, CILK1, CKB, CKM, CKMT2, CLASRP, CLBA1, CLCN2, CLDN1, CLDN4, CLDN7, CLEC4F, CLIC2, CLIP1, CLK2, CLK3, CLPX, CMAS, CMKLR2, CMYA5, CNIH1, CNN2, CNOT6L, CNTROB, COA3, COA4, COG3, COL14A1, COL15A1, COL1A1, COL1A2, COL3A1, COLEC12, COQ10A, COQ10B, CORO6, COX7A1, CPEB3, CPN1, CPNE1, CPPED1, CPSF6, CPSF7, CPT1B, CRADD, CREB3L3, CREB5, CREBL2, CREG1, CREM, CRIM1, CRLF3, CRP, CRYAB, CS, CSF3R, CSGALNACT1, CSGALNACT2, CST6, CTDSPL, CTNNAL1, CTNS, CTPS1, CTSC, CTTNBP2NL, CUEDC1, CXCL10, CXCL3, CXCL9, CXCR4, CYB5A, CYB5B, CYB5R1, CYP11A1, CYP26A1, CYP26B1, CYP27A1, CYP2C19, CYP51A1, CYP8B1, CYRIB, CYSLTR2, CYTH3, CYTIP, DAO, DAPK2, DBN1, DBNDD2, DBP, DCK, DCXR, DDB2, DDC, DDIT4L, DDO, DDR1, DENND1B, DERL3, DES, DGKA, DHRS11, DHRS7, DHTKD1, DHX33, DHX57, DICER1, DKC1, DLAT, DLG5, DLK1, DMAC1, DMAC2L, DMPK, DMTF1, DMTN, DNAAF11, DNAJB14, DNAJB5, DNASE1L3, DNM1, DNMT3B, DOCK10, DOCK11, DOCK2, DOCK5, DOCK6, DOCK8, DPH6, DPT, DPY19L1, DPYSL2, DPYSL3, DR1, DSG2, DTL, DTX1, DTX3, DUSP19, DUSP4, DYRK2, DZIP3, E2F1, EBF1, EBP, ECEL1, ECM1, ECT2L, EEF1A2, EFEMP2, EFR3A, EGLN3, EHD4, EI24, EID1, EIF4EBP3, ELF3, ELK1, ELMO1, ELOVL2, EME1, EML5, ENAH, ENO3, ENO4, ENPP4, ENTPD3, ENTPD4, EPAS1, EPB41L3, ERICH2, ERMP1, ETHE1, EVC2, EVI2B, EXPH5, EXTL1, EYA4, F13A1, F13B, F2R, FABP1, FABP5, FADS1, FADS2, FAM117B, FAM120A, FAM13C, FAM149B1, FAM167A, FAM170A, FAM78A, FAR1, FAR2, FARS2, FAT1, FAT4, FBF1, FBP1, FBXL5, FBXO32, FBXO4, FBXO40, FBXO44, FBXW2, FCER1G, FCER2, FCRL1, FCRL5, FDFT1, FDX1, FECH, FETUB, FGF2, FGGY, FGL2, FHL1, FHL3, FIBIN, FICD, FILIP1, FKBP10, FLI1, FLNC, FLRT2, FLT3, FMNL1, FNBP1, FNBP4, FNDC4, FNIP2, FOLR2, FOSL2, FOXA1, FOXRED1, FRMD3, FRMD4A, FRMPD1, FSTL1, FTL, FUT8, FXR1, FYB1, GAB2, GABARAPL2, GADD45G, GALE, GALNT5, GARIN1A, GARS1, GATB, GATM, GCNT1, GCNT2, GCNT4, GEM, GET1, GGT5, GHR, GIGYF1, GIMAP4, GIMAP5, GIMAP7, GIMAP8, GIN1, GIPC1, GLB1L, GLIPR1, GLS2, GLUD1, GLUL, GLYAT, GMEB1, GMFG, GNB4, GNG10, GNG2, GNG5, GNL3L, GOLGA2, GOSR2, GOT1, GPATCH8, GPD1L, GPM6A, GPNMB, GPR143, GPRC5A, GPX3, GRAMD1B, GREB1L, GRIK5, GRSF1, GSDMB, GSPT2, GSR, GSTA1, GSTA4, GSTM1, GSTP1, GSTT2, GTF2H3, GTF2IRD1, GTPBP3, GTSE1, GUCY2D, GUSB, GYG1, GYS1, H2BC15, H2BC4, H2BC5, H3-3A, HAUS5, HBB, HCFC1R1, HCK, HCLS1, HDDC3, HECTD1, HEPH, HES1, HIF1A, HINT3, HIVEP2, HJURP, HMCN1, HMGB1, HMGCS1, HMGN4, HMOX1, HOMER3, HOOK2, HPGD, HRC, HS3ST1, HS3ST3B1, HSD17B11, HSD17B14, HSD17B7, HSD3B1, HSDL2, HSF4, HSPA12A, HSPB6, HTR2B, HTRA1, HUS1, HYAL1, ICA1, ICOSLG, IDH1, IDI1, IFI30, IFIT3, IFNGR2, IFNLR1, IFT46, IFT52, IGDCC4, IGF1, IGFBP1, IGFBP2, IGFBP5, IGFN1, IGSF3, IKZF3, IL10, IL15RA, IL1R2, IL2RG, IL31RA, IL6R, IL7R, ILKAP, IMMT, IMPG2, INHBA, INHBE, INPP1, IRAG2, IRF1, IRF2BP2, IRF4, ISG15, ITGA10, ITGA7, ITGA9, ITGAL, ITIH4, ITPKB, IVD, JADE1, JAM2, JAML, JCHAIN, JMJD1C, JPH1, KANK1, KANSL3, KAT6A, KBTBD7, KCNJ3, KCNK6, KCNN2, KDM3A, KIAA0753, KIAA0825, KIAA1217, KIF23, KIF27, KIT, KITLG, KLB, KLC2, KLF11, KLF5, KLF7, KLHL13, KLHL17, KLHL23, KLHL33, KLHL41, KMT5A, L2HGDH, L3MBTL1, LAMA4, LAMP2, LAMP3, LAP3, LAPTM5, LCP1, LCP2, LDAF1, LDB3, LEAP2, LEF1, LEPR, LGALS1, LHFPL2, LIMCH1, LINGO1, LIPH, LMBRD1, LMCD1, LONRF1, LOXL4, LPCAT2, LRAT, LRCH1, LRP6, LRRC2, LRRC3, LTBP2, LUM, LY6G5B, LY86, LYPD6, MAB21L3, MACF1, MAGED1, MAGI3, MAGT1, MAIP1, MALT1, MAMDC2, MAP1A, MAP1B, MAP1LC3A, MAP2K6, MAP3K12, MAP3K15, MAP3K5, MAP4, MAP4K4, MAPK1IP1L, MAPRE2, MARCKS, MAST4, MAT1A, MATN2, MAU2, MAX, MB, MBD1, MCAM, MCM10, MCM6, MCOLN2, MDFIC, MDM4, ME1, ME2, MECOM, MED12L, MED24, MED28, MEF2C, MEIS3, METTL23, METTL9, MFAP4, MFSD11, MFSD2A, MFSD6, MGAT4A, MGP, MICALL2, MID1IP1, MIER2, MIF4GD, MIMS1, MINDY3, MINDY4, MINPP1, MIOX, MISP3, MKI67, MKNK2, MLF2, MLIP, MLX, MMD, MMP14, MN1, MOB3B, MOB3C, MOCOS, MORC2, MOXD1, MPV17, MRAS, MREG, MRPL15, MRPL49, MRPL53, MRPS27, MRS2, MS4A1, MS4A7, MSI2, MSMO1, MSS51, MT-ND6, MTHFD1L, MTHFS, MTMR11, MTR, MUSTN1, MYBPC1, MYBPC2, MYCL, MYH11, MYH2, MYH7, MYL1, MYL11, MYL2, MYL3, MYLK2, MYO19, MYO1E, MYO5A, MYO7B, MYOM1, MYOM2, MYOT, MYOZ1, N4BP2L1, NAA16, NAA30, NAAA, NADK, NADK2, NAIF1, NAPB, NAPSA, NBEA, NCAPD2, NCEH1, NCKAP1L, NCOA5, NCOA6, NDST2, NEB, NEK8, NEMP2, NES, NEURL1, NEURL4, NEXMIF, NFIX, NFKBID, NFS1, NICN1, NKG7, NKTR, NLRX1, NMRK2, NNAT, NOD2, NOL9, NOS2, NPM3, NPNT, NPR3, NQO1, NR0B2, NR1D1, NR2C2AP, NR2F2, NR4A1, NRAP, NRBP2, NRCAM, NREP, NRF1, NRG2, NRP1, NSD1, NSDHL, NSMF, NT5C3B, NT5DC3, NUDT13, NXF1, OAT, OCEL1, ODC1, ODF2, OGN, OLFML1, OLFML3, OSBPL10, OSBPL11, OSBPL2, OSBPL6, OSGEP, OTOG, OTOGL, OTUD1, OTULINL, OXCT1, OXNAD1, P2RX4, P2RX5, P2RY10, P2RY14, P2RY2, P3H2, P4HA1, P4HA3, PABPN1, PAK1, PAK2, PALD1, PALMD, PAMR1, PAN2, PAQR5, PARP16, PARP3, PARVB, PBX1, PCBD1, PCID2, PCMTD2, PCNX1, PCNX4, PCTP, PDCD6IP, PDE4A, PDE4D, PDE4DIP, PDE8B, PDK4, PDLIM3, PDLIM5, PDP2, PDSS2, PEDS1, PERP, PFDN2, PFKFB2, PFKFB3, PFKFB4, PFKM, PGAM1, PGAM2, PGAP2, PGAP4, PHF1, PHKA1, PHKG1, PHLDB1, PHLPP1, PI16, PIK3CD, PILRA, PIM3, PITPNM3, PKD2L1, PKDCC, PKHD1, PKIA, PKM, PLA2G12A, PLA2R1, PLAGL1, PLAU, PLBD1, PLCB2, PLCB4, PLCD4, PLCE1, PLCL1, PLD1, PLD2, PLEKHA2, PLEKHA4, PLEKHB2, PLIN1, PLIN4, PLK2, PLK3, PLN, PLSCR4, PLXDC2, PM20D1, PMVK, PNO1, PNPLA7, POGK, POLR2G, POLR2H, POMP, POU2F2, PPA2, PPARG, PPCS, PPL, PPM1H, PPM1K, PPP1R10, PPP1R1A, PPP2CB, PPP2R2A, PPP2R3A, PPTC7, PRDM15, PRDX2, PRELID3A, PRICKLE1, PRKCD, PRKCH, PRKCQ, PRODH2, PROSER1, PROX1, PRPF38B, PRPF40B, PRR16, PRRG2, PRRG3, PRSS53, PRUNE2, PRXL2A, PSMB2, PSMD1, PSPH, PSTPIP2, PTER, PTGDR, PTGES3, PTMA, PTP4A1, PTP4A3, PTPN9, PTPRC, PTPRE, PTPRZ1, PURA, PXMP2, PYGM, QDPR, QRICH2, RAB14, RAB1A, RAB21, RAB24, RAB27A, RAB32, RAB40B, RAC1, RAD1, RAI14, RAMP3, RAP1B, RAP2C, RASA3, RASEF, RASGEF1B, RASGRP1, RASL11A, RBBP6, RBM24, RBM25, RBM38, RCAN1, RCAN3, RCL1, RCN2, RDH5, REEP4, RELB, RETREG1, REXO2, RFX5, RGS1, RGS16, RGS5, RGS9, RGSL1, RHOBTB1, RHOH, RHOJ, RHOQ, RIC3, RIDA, RILP, RILPL1, RILPL2, RIOK1, RIPOR2, RLF, RNASE13, RNASE6, RND1, RNF11, RNF112, RNF122, RNF169, RNF214, RNF216, RNF220, ROBO1, ROCK2, ROS1, RPH3AL, RPL15, RPL36AL, RPL3L, RPP40, RPS6KA3, RPS6KL1, RSAD2, RSKR, RTKN, RTN1, RTN2, RTN4RL1, RUBCN, RYR1, S100A1, S100A12, S100A2, S100A4, S100A9, SACS, SALL1, SAMD11, SAMD4A, SAMSN1, SC5D, SCARB2, SCARF1, SCD5, SCEL, SCFD2, SCHIP1, SCIMP, SCLY, SCN1B, SCUBE2, SDHD, SDR42E1, SDS, SEBOX, SEC14L5, SEC16B, SEC24A, SEC31B, SEC61G, SELENOP, SEMA3B, SEMA6C, SEPTIN6, SERPINA1, SERPINE1, SERPINE2, SERPINF1, SERPINI2, SET, SETD2, SETD5, SETX, SFXN1, SGK2, SGMS2, SGO2, SGPP1, SGSM1, SH2B1, SH3BGR, SH3BGRL2, SH3KBP1, SH3TC2, SHISA4, SHPK, SHQ1, SHROOM4, SHTN1, SIAE, SIK1, SIPA1L2, SIRAL2, SIRT4, SKAP1, SLA, SLAMF6, SLC10A1, SLC11A1, SLC12A2, SLC13A2, SLC13A5, SLC15A1, SLC15A4, SLC16A3, SLC17A1, SLC1A1, SLC22A7, SLC25A12, SLC25A15, SLC25A24, SLC25A34, SLC25A37, SLC25A48, SLC27A2, SLC28A3, SLC29A2, SLC2A3, SLC2A4, SLC30A10, SLC31A2, SLC35D1, SLC35E3, SLC35F6, SLC36A4, SLC39A8, SLC3A2, SLC50A1, SLC5A1, SLC66A3, SLC6A11, SLC6A6, SLC71A1, SLC7A5, SLC7A6, SLC7A7, SLC9A5, SLCO1A2, SLCO1B3, SLMAP, SLN, SMARCA1, SMARCA2, SMARCD3, SMIM13, SMTNL2, SNPH, SNRK, SNRNP25, SNRNP48, SNTB1, SNX18, SNX20, SNX3, SOAT1, SOCS2, SOD1, SOD3, SORT1, SOX4, SPATS2, SPATS2L, SPEF2, SPEG, SPI1, SPIB, SPN, SPNS2, SPOCK2, SPP1, SPRING1, SPTB, SPTSSB, SPX, SQLE, SRD5A1, SRL, SRSF11, SSC4D, ST13, ST6GALNAC2, STAC3, STARD13, STARD5, STAT2, STAT4, STEAP4, STK17A, STK26, STK36, STK38, STK39, STN1, STXBP5, SUGP2, SULT1B1, SULT1C4, SULT1E1, SUMF2, SUN1, SUOX, SUSD3, SWT1, SYK, SYNE1, SYNGAP1, SYNJ2, SYNM, SYNPO, SYNPO2, SYPL2, SYTL4, TACC2, TAFA4, TAGLN, TAMALIN, TAP1, TASOR2, TAT, TBC1D7, TBXA2R, TCAIM, TCF7, TCTA, TDRD10, TEAD1, TEAD4, TEK, TENM4, TEP1, TES, TESC, TET1, TET2, TEX12, TFDP1, TFPI, TGM2, TGM5, THAP1, THBS3, THOC3, THRSP, THSD4, THY1, TIFA, TIMELESS, TIMP2, TJP2, TK2, TLE2, TLN2, TLR2, TLR8, TM9SF4, TMBIM1, TMCC1, TMED10, TMED4, TMEM107, TMEM117, TMEM131L, TMEM140, TMEM150A, TMEM150C, TMEM156, TMEM164, TMEM167A, TMEM167B, TMEM170A, TMEM184C, TMEM220, TMEM230, TMEM254, TMEM33, TMEM37, TMEM38A, TMEM41A, TMEM45A, TMEM51, TMEM63A, TMEM97, TMOD4, TMSB10, TMX1, TNFRSF12A, TNFSF10, TNNC1, TNNC2, TNNI1, TNNI2, TNNT1, TNNT3, TOP1MT, TP53INP1, TPM1, TPM2, TPM3, TRAF3IP3, TRAF5, TRAPPC14, TRIM2, TRIM44, TRIM5, TRIM6, TROAP, TRPM8, TSC22D1, TSFM, TSHZ2, TSKU, TSPAN31, TSPAN33, TSPAN7, TTC13, TTC21A, TTC39B, TTLL1, TUBA4A, TUBB1, TULP2, TVP23A, TXK, TXN, TXN2, TXNDC11, TXNDC17, TYW3, UBA7, UBC, UBD, UBE2L6, UBE2Q2, UBL3, UBR7, UGT2B10, ULK3, UNC5B, UNC5C, UNC80, USF1, USH1C, USP13, USP18, USP2, USP40, USP49, USPL1, UVRAG, VAMP1, VAPA, VAV1, VAV2, VCAM1, VCAN, VEGFA, VEZT, VLDLR, VMA12, VNN1, VNN2, VPS13D, VPS16, VPS25, VPS54, VSIG4, WARS1, WDFY4, WDR91, WDR97, WHR1, WIF1, WIPF1, WLS, WNK2, WNK4, WNT2, WWC1, WWC3, XPO1, XRCC3, XXYLT1, XYLT1, YBX3, YPEL1, YTHDF3, YY1, ZAP70, ZBTB14, ZBTB34, ZBTB40, ZC3H12C, ZC3H12D, ZDHHC13, ZFAND5, ZFAND6, ZFP28, ZFP3, ZFP36, ZFP36L1, ZGRF1, ZKSCAN7, ZMYM3, ZMYND8, ZNF106, ZNF148, ZNF236, ZNF263, ZNF286A, ZNF3, ZNF311, ZNF34, ZNF345, ZNF391, ZNF462, ZNF496, ZNF500, ZNF692, ZNF7, ZNF74, ZNF827, ZNRF1, ZPR1, ZSCAN26, ZSWIM8, ZSWIM9, ZWILCH, ZWINT

Column: 42523_2024_337_MOESM1_ESM.xlsx-S_Table_3-Unnamed_1
Genes (219): A2M, ABAT, ABCA10, ABCC9, ABHD1, ABHD14B, ACE2, ACSL1, ACTRT3, ADAMTS12, ADNP, AK4, ANGPT1, ANKRD29, ANKRD50, ANPEP, ANTXR1, ANXA2, APOA1, APP, ARG1, ARG2, ARHGAP6, ARHGEF28, ATP2A2, ATXN7L1, B3GNT9, B4GALT1, BCL2L2, BHLHA15, BMP2, C1QBP, C1QTNF7, C7, CACNA1H, CACUL1, CAPN6, CCL21, CD19, CD22, CDH1, CDH17, CHD3, CHD7, CHRDL1, CIART, CLDN1, CLDN4, CLIP1, CMKLR2, COG3, COL14A1, COL1A1, COL1A2, COL3A1, CREB5, CRIM1, CRP, CS, CTDSPL, CYB5B, CYP26A1, CYP26B1, DBP, DGKA, DMTF1, DMTN, DPT, DPYSL2, DZIP3, EBF1, ECM1, EGLN3, EIF4EBP3, ELOVL2, EPAS1, ERICH2, ERMP1, FADS1, FAM117B, FAM120A, FAT1, FBP1, FBXO44, FCER2, FCRL5, FDFT1, FETUB, FGF2, FGGY, FLI1, FNDC4, FOXA1, GLB1L, GLUD1, GPRC5A, GSTM1, HMCN1, HMGCS1, HSPA12A, HTR2B, IFNLR1, IGDCC4, INHBA, IRF2BP2, ITPKB, KAT6A, KIAA0825, KLB, KLHL13, LEPR, LOXL4, LRRC3, LUM, MAB21L3, MAGED1, MAP1B, MAP2K6, MAP3K15, MAP3K5, MAPK1IP1L, MATN2, ME1, MECOM, MFSD2A, MGP, MINPP1, MIOX, MKI67, MREG, MT-ND6, MYH11, MYO1E, NCOA6, NR2F2, NRCAM, OAT, OLFML1, OLFML3, OSBPL11, P2RX4, PARP16, PCNX1, PDE8B, PDK4, PHLPP1, PI16, PKD2L1, PLAGL1, PLCD4, PLK2, PLSCR4, POLR2G, POLR2H, PPP1R10, PRICKLE1, PRODH2, PROSER1, PROX1, PRR16, PRUNE2, PRXL2A, PSMB2, PSPH, PTPN9, PTPRZ1, PURA, RAB1A, RASGEF1B, RASL11A, RGS5, RHOBTB1, RLF, RNASE13, RNF34, ROCK2, RPS6KA3, RTKN, SEBOX, SEC24A, SERPINA1, SERPINI2, SETD5, SGK2, SGO2, SHROOM4, SHTN1, SIPA1L2, SIRAL2, SLC12A2, SLC13A2, SLC15A1, SLC22A7, SLC25A48, SLMAP, SMARCA1, SMARCA2, SNRK, SNTB1, SNX18, SOD3, SORT1, SOX4, SPEF2, SQLE, STARD13, STXBP5, TGM5, TMBIM1, TMED10, TMEM117, TP53INP1, TPM3, TRPM8, TXNDC11, USP40, USPL1, WNK4, WWC3

Column: 42523_2024_337_MOESM1_ESM.xlsx-S_Table_4-Unnamed_2
Genes (756): A2M, AARSD1, ABAT, ABCA10, ABCA4, ABCC1, ABCC10, ABCD3, ABCG5, ABCG8, ABHD1, ABHD17B, ABHD3, ABLIM2, ABR, ACAA2, ACE2, ACMSD, ACOD1, ACSL1, ACSS1, ACTRT3, ACY1, ADAMTS6, ADAMTSL5, ADAP2, ADCY6, ADNP, ADRB2, AFDN, AFM, AJUBA, AK4, AKAP12, AKAP7, AKAP8, AKT3, ALDH1A1, ALG9, ANKRD10, ANKRD12, ANKRD46, ANTXR1, ANXA2, AOX1, APBB2, APLP1, APOLD1, APP, AQP9, ARFIP2, ARG2, ARHGAP24, ARHGAP25, ARHGAP30, ARHGEF26, ARHGEF28, ARHGEF37, ARL4D, ARSB, ASPA, ASPG, ATAT1, ATF5, ATG16L1, ATP11A, ATP5MC1, ATXN7L1, AURKC, B3GLCT, B4GALNT1, BACE1, BCL6, BHLHA15, BHMT, BLOC1S2, BLVRA, BMP2, BOLA3, C1QBP, C1QTNF7, C8A, CA4, CABLES1, CACNA1H, CALCRL, CAMK2N1, CAMLG, CARD19, CAV2, CBY1, CCDC120, CCDC152, CCDC17, CCDC198, CCDC9B, CCL19, CCL21, CCNL2, CCNY, CD163, CD209, CD22, CD274, CD302, CD34, CD38, CD79A, CD99, CDC123, CDC42BPG, CDCA7, CDH1, CDKN1A, CDKN1B, CDR2, CDS2, CELF2, CENATAC, CEP104, CERS5, CFAP119, CHDH, CHIA, CHP1, CHPT1, CHRDL1, CIART, CIDEA, CKB, CLASRP, CLBA1, CLCN2, CLDN1, CLDN4, CLDN7, CLEC4F, CLK2, CLK3, CLPX, CMAS, CMKLR2, CNIH1, CNN2, CNOT6L, CNTROB, COA3, COA4, COL14A1, COL15A1, CPEB3, CPPED1, CREB3L3, CREG1, CREM, CRIM1, CRP, CSF3R, CST6, CTNS, CTSC, CXCL3, CYB5A, CYB5B, CYP11A1, CYP26A1, CYP26B1, CYP27A1, CYP2C19, CYP51A1, CYP8B1, CYTH3, DBN1, DENND1B, DERL3, DGKA, DHRS11, DHX33, DKC1, DLAT, DLG5, DMAC1, DMAC2L, DMPK, DNASE1L3, DOCK11, DOCK6, DPY19L1, DPYSL3, DR1, DTL, DTX1, DTX3, DUSP19, DUSP4, DYRK2, DZIP3, E2F1, EBF1, ECM1, EFEMP2, EI24, EID1, EIF4EBP3, ELF3, ELK1, ENPP4, EPAS1, ERICH2, EVC2, EXTL1, F13B, F2R, FADS1, FAM117B, FAM120A, FAM13C, FAM167A, FAM78A, FAR2, FBF1, FBP1, FBXL5, FBXO44, FBXW2, FCRL1, FCRL5, FDFT1, FECH, FETUB, FGF2, FIBIN, FICD, FLRT2, FMNL1, FNBP1, FNIP2, FOLR2, FOXA1, FOXRED1, FRMD4A, FRMPD1, FYB1, GAB2, GADD45G, GALE, GALNT5, GATB, GATM, GCNT1, GCNT2, GCNT4, GET1, GGT5, GHR, GIGYF1, GIN1, GIPC1, GLUD1, GLYAT, GMFG, GNG10, GNG5, GNL3L, GOLGA2, GOSR2, GPD1L, GPM6A, GPNMB, GRAMD1B, GRIK5, GRSF1, GSDMB, GSPT2, GSTA1, GSTP1, GTF2H3, GTF2IRD1, GTPBP3, GTSE1, GUSB, H2BC15, H2BC4, H2BC5, H3-3A, HAUS5, HCFC1R1, HCK, HDDC3, HES1, HIF1A, HINT3, HMGCS1, HMOX1, HOMER3, HOOK2, HS3ST1, HS3ST3B1, HSD17B11, HSD17B14, HSD17B7, HSDL2, HSF4, HSPA12A, HYAL1, ICOSLG, IDH1, IDI1, IFNGR2, IFNLR1, IFT46, IGFBP2, IGSF3, IL10, IL15RA, IL1R2, IL6R, ILKAP, IMMT, INHBE, IRF1, IRF4, ISG15, ITGA10, ITGA7, ITIH4, ITPKB, JADE1, JAM2, KANK1, KANSL3, KCNN2, KIAA0825, KIF23, KITLG, KLB, KLC2, KLF11, KLHL17, KLHL33, KMT5A, L2HGDH, L3MBTL1, LAMA4, LAMP2, LDAF1, LDB3, LEAP2, LEPR, LGALS1, LHFPL2, LMBRD1, LONRF1, LOXL4, LRAT, LRCH1, LRRC3, LY86, LYPD6, MAGED1, MAGT1, MAIP1, MAMDC2, MAP1B, MAP1LC3A, MAP2K6, MAP3K12, MAP4K4, MAPK1IP1L, MARCKS, MATN2, MAU2, MAX, MBD1, MCOLN2, MDFIC, ME2, MED12L, MED24, MEIS3, METTL23, METTL9, MFAP4, MFSD6, MICALL2, MID1IP1, MIER2, MIF4GD, MIMS1, MINDY3, MINPP1, MISP3, MKI67, MKNK2, MLF2, MLX, MMP14, MN1, MOCOS, MORC2, MRPL15, MRPL49, MRPS27, MRS2, MSMO1, MT-ND6, MTHFS, MTMR11, MYO19, MYO7B, NAA30, NADK2, NAIF1, NAPB, NAPSA, NCAPD2, NCOA6, NEK8, NEURL4, NFIX, NFKBID, NICN1, NLRX1, NNAT, NOD2, NOL9, NPM3, NR0B2, NR1D1, NR2C2AP, NR2F2, NR4A1, NRBP2, NRCAM, NREP, NRG2, NRP1, NSDHL, NT5C3B, OAT, ODC1, ODF2, OGN, OLFML1, OLFML3, OSBPL10, OSBPL2, OSGEP, OTOG, OTUD1, OXNAD1, P2RY14, P2RY2, PAK2, PALD1, PAMR1, PAN2, PAQR5, PARP16, PARP3, PARVB, PCID2, PCTP, PDCD6IP, PDE4A, PDE4D, PDP2, PDSS2, PEDS1, PERP, PFDN2, PFKFB3, PFKFB4, PGAM1, PHF1, PHLDB1, PIK3CD, PIM3, PKD2L1, PKDCC, PLA2G12A, PLA2R1, PLAGL1, PLCB2, PLCB4, PLCD4, PLCL1, PLD1, PLD2, PLEKHA4, PLIN1, PLIN4, PLK2, PLK3, PLSCR4, PM20D1, PNPLA7, POLR2G, POLR2H, POU2F2, PPA2, PPL, PPM1H, PPM1K, PPP1R1A, PPP2R2A, PPTC7, PRDX2, PRELID3A, PRICKLE1, PRKCD, PRODH2, PROSER1, PRPF40B, PRRG2, PRSS53, PRUNE2, PRXL2A, PSMB2, PSMD1, PSTPIP2, PTER, PTGES3, PTP4A1, PTP4A3, PTPRE, PURA, RAB14, RAB1A, RAB21, RAB24, RAB40B, RAC1, RAD1, RAI14, RAP1B, RAP2C, RASA3, RASEF, RASGEF1B, RASL11A, RCAN1, REEP4, RELB, RETREG1, REXO2, RFX5, RGS16, RGS5, RILP, RILPL1, RILPL2, RIOK1, RNASE13, RND1, RNF11, RNF122, RNF220, RNF34, ROS1, RPL15, RPS6KL1, RSKR, RTN1, RUBCN, S100A12, S100A2, S100A4, SAMD11, SC5D, SCARB2, SCARF1, SCD5, SCEL, SCFD2, SCN1B, SDHD, SDS, SEBOX, SEC14L5, SEC24A, SEC31B, SEC61G, SELENOP, SEMA3B, SERPINA1, SERPINE1, SERPINF1, SERPINI2, SET, SFXN1, SGK2, SGMS2, SH2B1, SH3BGRL2, SH3TC2, SHROOM4, SHTN1, SIAE, SIRT4, SKAP1, SLA, SLC10A1, SLC11A1, SLC13A5, SLC15A1, SLC15A4, SLC17A1, SLC1A1, SLC22A7, SLC25A37, SLC25A48, SLC27A2, SLC28A3, SLC29A2, SLC31A2, SLC35D1, SLC35E3, SLC35F6, SLC39A8, SLC3A2, SLC50A1, SLC5A1, SLC66A3, SLC6A6, SLC7A5, SLC7A7, SLC9A5, SLCO1A2, SLCO1B3, SMARCA2, SNPH, SNRK, SNRNP25, SNTB1, SNX18, SOCS2, SOD1, SOD3, SORT1, SOX4, SPEF2, SPNS2, SPOCK2, SPP1, SPRING1, SPTB, SQLE, SRD5A1, SRSF11, SSC4D, ST13, STARD13, STARD5, STAT2, STK36, STK39, STN1, SUGP2, SULT1C4, SULT1E1, SUMF2, SUN1, SUSD3, SYNE1, SYTL4, TAMALIN, TAP1, TEAD4, TEP1, TESC, TFDP1, TGM5, THAP1, TIFA, TIMELESS, TIMP2, TM9SF4, TMBIM1, TMED10, TMED4, TMEM107, TMEM117, TMEM140, TMEM150A, TMEM167A, TMEM167B, TMEM170A, TMEM220, TMEM230, TMEM254, TMEM33, TMEM37, TMEM41A, TMEM51, TMEM63A, TMEM97, TMSB10, TMX1, TNFRSF12A, TNFSF10, TRAPPC14, TRIM6, TROAP, TRPM8, TSFM, TSPAN33, TSPAN7, TTC21A, TTLL1, TXN, TXN2, UBA7, UBE2L6, UBL3, UBR7, UGT2B10, ULK3, UNC5B, UNC80, USF1, USH1C, USPL1, UVRAG, VAMP1, VAV1, VEGFA, VEZT, VNN2, VPS16, VPS25, WARS1, WDR91, WDR97, WHR1, WIF1, WIPF1, WWC1, XPO1, XRCC3, YPEL1, ZAP70, ZBTB14, ZFAND6, ZFP3, ZFP36, ZNF236, ZNF34, ZNF391, ZNF500, ZNF692, ZNF7, ZNF74, ZNRF1, ZSCAN26, ZSWIM8
